Source: Rummagene, which extracts columns of genes from supplementary tables. Genes are given as human symbols even where the study used another organism, and not in the table's order.

Genes (14): SELENOK, SELENOV, SELENOO, SELENON, SELENOH, SELENOT, SELENOF, SELENOW, SELENOS, SELENOP, SEPHS2, MSRB1, SELENOI, SELENOM
Column: ijms-23-15445.nxml--Abbreviation_s
Caption: the hypothalamus, which is thought to be a major contributor to metabolic disorder [69]. **Table 1**  Selenoprotein names and functionsDIO (1–3)GPX (1–4, 6)MSRB1SEPHS2SELENOFSELENOHSELENOISELENOKSELENOMSELENONSELENOOSELENOPSELENOSSELENOTSELENOVSELENOWTXNRD (1–3)

Paper: PMC9739294
